Source: Rummagene, which extracts columns of genes from supplementary tables. Genes are given as human symbols even where the study used another organism, and not in the table's order.

Genes (5): LRRFIP1, OR4C3, SRRM2, THEMIS2, TOP2B
Column: MGG3-8-e1145-s001.docx-0-Gene; MGG3-8-e1145-s001.docx-1-Gene
Caption: This variant was predicted to be deleterious using in silico pathogenicity prediction tools (Table **S1**)  Click here for additional data file

Paper: PMC7057084
